Paper: PMC11415530
Source: Rummagene, which extracts columns of genes from supplementary tables. Genes are given as human symbols even where the study used another organism, and not in the table's order.

Column: main.nxml-Table_1-Genes
Genes (6): CCN2 HGF ACTB FBLN1 COL3A1 MMP3
